Paper: PMC12865147
Source: Rummagene, which extracts columns of genes from supplementary tables. Genes are given as human symbols even where the study used another organism, and not in the table's order.

Column: EJI-56-e70132-s001.pdf-1-Antigen
Genes (7): BCL2, CD27, CD4, CD69, CD8A, FOXP3, IL7R

Column: EJI-56-e70132-s001.pdf-4-Reagent
Genes (5): IL15, IL2, IL7, TNFRSF11B, TNFSF11
